Paper: PMC12902848
Source: Rummagene, which extracts columns of genes from supplementary tables. Genes are given as human symbols even where the study used another organism, and not in the table's order.

Column: ao5c08709_si_001.pdf-7-Frame
Genes (10): C3, SUPT20H, PLAC8, C7, C6, C2, C12orf57, C9, C4A, C5
